Paper: PMC12711383 (part 1 of 2)
Source: Rummagene, which extracts columns of genes from supplementary tables. Genes are given as human symbols even where the study used another organism, and not in the table's order.

Column: JGM-27-e70065-s002.xlsx-S2-Unnamed_1
Genes (127): HLA-DPA1 TAP1 CD96 ASGR2 ANP32B AIF1 ADARB1 CD3D SLC22A3 IRF1 CCL5 MAP3K10 IL3RA IFIT3 CEP78 RSAD2 CCL2 ACHE STAT1 PARP4 CXCL13 CD68 RAF1 CDH5 HLA-G SRPX ABCC4 ADAMTS3 ARHGAP15 CDKN3 CYP27A1 HLA-DPB1 ABT1 HLA-DMA BTN2A2 ADAM28 MMP3 CD274 CTSS SLAMF6 APOE ABCD1 ADAMDEC1 CD8A BARX2 IFI44 AKT3 ASB2 PGGHG ABCB4 AQP3 CBX6 ADCY1 ACSS2 ADH1A CREB5 ANPEP GASK1A SHFL VEGFD LILRB4 SIGLEC9 CORO1A WARS1 ABHD3 GIPR CXCL10 FOXP3 B3GAT1 ABAT APBA2 DUSP2 CD27 SLC35D2 AICDA CCL13 CTLA4 IL13 S1PR5 CD2 SPTBN2 IFI27 DUSP4 IFNG BFSP1 CD70 PDCD1 TYROBP HLA-A APBB2 ACTN4 AIM2 JAK3 TREM1 ACAP1 ALPL CYTH4 GIMAP4 TMEM176B ACADM IGSF6 CD3E ATP8B4 C1QA ADRM1 ABCG2 AOC1 AZU1 HLA-E ARHGAP22 ABHD2 IGK CCL1 BATF3 APOBEC3G UQCRB CD53 ABCB9 ACP5 CXCL1 BCL11B COL1A1 CCL3L1 CD19 IGL IL17A ABCC3

Column: JGM-27-e70065-s002.xlsx-S2-Unnamed_2
Genes (118): LILRB2 ATG7 FOXJ1 NDC80 BPI CD160 CD1C AMPD1 NCF4 CSRP3 GBP1 APOL6 IL18BP IDO1 MX1 AHCYL1 ACACB NIBAN1 BST2 LCK BTLA APOH ADCYAP1 KLRK1 ADGRG1 IL17RA CD14 APOBEC3A ADRB2 APOE HLA-B AHSA1 ACIN1 AHI1 CXCL10 IL2RG SMCO4 CCN2 CDA BIRC3 CD52 SLCO2B1 GRB2 SLAMF7 MNDA CSRP2 IGFBP6 CFP CPA3 CDK5R1 CCNA2 CD274 CCL17 HLA-G BCL11B SESTD1 CXCR5 AQP9 ATF7IP ADAM12 OAS3 CD72 IL13RA2 CD8A ADGRL4 BLVRB LSM3 CCL1 MARCKSL1 AHNAK SIGLEC7 IFI44L HLA-DMB DAB2 CD19 C1QC APOD APOL3 HLA-DRA CD3E CXCL11 SASH3 AIM2 AXL TRB CD3G PDPN ADAMDEC1 BST1 CD3D COL2A1 CD180 CD101 CD247 CD74 CCL5 IL2 CLIC5 BACH2 GIMAP5 IRF1 CD2 EBI3 SLPI HLA-A CXCL8 FOXP3 DDX55 BRSK2 ACTN1 IFI27 TBX21 ADAM28 TLE5 CCL3 ASF1A AIF1 ANKRD55

Column: JGM-27-e70065-s002.xlsx-S2-Unnamed_3
Genes (125): CD2 CD8A IL12B IFIH1 CA8 CD19 RORC CD48 STAT1 RGS4 RIGI GTF3C1 FUT3 ACVR1 CHST15 ATP8B4 FOSL1 S100A8 BRIP1 ENPP2 CD1D DDX17 XAF1 JAK2 IL10RA CAMP BCAT1 CCR6 IFRD1 CD79A CD109 FPR3 ANGPT4 ISG15 APBA2 CD74 CLEC5A CTSW ADCY9 BACH2 PLEK RAC2 ALOX15 PGGHG QTRT1 ALDH1A2 STAT5A CLEC14A HLA-DRB1 FGD2 ATM IGF2R CMA1 BST2 ADAM8 GIMAP6 IDO1 STAT6 RNASE6 CXCL2 TAP1 DAPK1 CARD9 BMPR1B CAPG HLA-F CD79B IFI44 TRMO CALB2 APOBEC3A CCL5 CCL1 LY9 BCL11A CCR7 IRAG2 PDCD1 LRRC40 AQP9 BTN3A3 LAIR1 VEGFC LPCAT4 ATP9A HLA-DPB1 ADAMTS1 HLA-C DYRK2 CDKN3 SP110 IFIT1 SEMA4D CCRL2 LDLRAD4 RNASEH2A SASH3 CD3G CMTM6 CCL4 FN1 C2CD4A HLA-DOA CD28 GZMK C1GALT1C1 CCL22 C1QA CCL14 BTN3A2 CCR2 HLA-B CCL8 CD37 ALOX5 CD93 ALDH1B1 CKAP2 CST7 ATF2 FEZ1 BHLHE41 ASGR1 ANK1 C5orf15

Column: JGM-27-e70065-s002.xlsx-S2-Unnamed_4
Genes (115): CLEC9A CCR5 F13A1 IGLL5 DLC1 LY9 FOXP3 TARP AHCYL2 PARP12 RHOH BCL6 BLK UBD MMP9 GIMAP8 CNPY3 LAMB1 IL13RA1 SHC1 SKP1 CD274 SEMA3G TIPIN C1QB BATF C1orf54 S100A12 ADD3 CDH2 AQP3 CCL5 CCT6B LAMP3 TNFRSF17 BST2 HLA-C BCL11B NCKAP1L APBB2 RPS28 FOSB APOL3 ARHGAP25 STK17A CCL20 ISG15 CCL23 CXCL13 BACH2 SIGLEC5 CAT JAML LDB2 DDX17 BMP2K ALDH3A2 SLC9A7 LAPTM5 ACVRL1 PSMB9 SIDT2 GATA3 B2M CDK5R1 GPR65 HIGD1A IFNG STAT1 C5AR1 HLA-DOB BANK1 GAS2 CCL7 LILRB1 CD74 PIM2 CCL3L3 HLA-DRB5 IFIT1 HLA-DRB1 C2CD4B TAP1 CD247 CD2 IL2RB IGH CENPA FCGBP CASP8 HLA-DQA1 IL12B CCL4 CEACAM3 CXCL11 CD1A ARHGAP8 CD209 ASGR1 CD3D DST SLC7A7 RSAD2 RPL37A CEACAM8 CD1D IFI6 CDHR1 CCL13 CLCN5 MADD DUSP2 BIRC5 CTSG GZMB

Column: JGM-27-e70065-s002.xlsx-S2-Unnamed_5
Genes (114): IFIT3 RRP12 CNPY4 CHGB CARD8 CCL26 CCL18 EWSR1 OAS3 STAT4 CXCL13 GIPC1 UPK3A ARHGAP15 IDO1 GNLY IL21R ECSCR CD3E XCL2 CCL17 CDC25C CD19 CCR3 NOTCH3 CD247 CCL14 ENPP1 REL ALDH9A1 CACNA2D2 CD33 CCL8 CD3G BORA SPARC SPP1 FCER1G HLA-DRB1 FLT3 MNDA CRTAM TRD BANK1 IFI27 HLA-B CCR7 IDH3A CSF2RB SMC2 BPI TYK2 LCP2 RFX7 CD27 ALCAM VCAM1 APOBEC3A CCND2 CYTIP SOS1 RPN1 DCAF12 HLA-DMB IL4 BTG3 CDC14A SLC25A37 ASGR2 CD163 SLAMF1 RSAD2 TNF SP140 APOL6 CD200 IL10RA CD1B ITGA4 CCL4 LILRB3 CD2 CD37 TBX21 CA2 POU2AF1 TAP2 PGGHG IFIT5 ATL2 ADAM8 HSD11B1 DNAJC12 CAPN6 MYH2 CMA1 CREB5 S100B C1QC OCLN CCL13 HLA-DMA HLA-DPA1 CD207 BLNK MX2 SERPINE1 MX1 GIMAP7 HLA-F BCL7A DDX60 CXCL9 CIDEA

Column: JGM-27-e70065-s002.xlsx-S2-Unnamed_6
Genes (105): FCER1A CDC7 GRB2 CD302 CD38 TAPBP FYB1 CEP68 HLA-DPB1 EXOC7 BLK IFI44L BCL2 CD1C CD22 HLA-DRB4 HLA-F CD27 ADRB2 LILRA6 C5AR1 MS4A1 SAT1 CD83 CD86 USP6NL CD3D IFI44 GPR183 CPM EPSTI1 OAS1 LAMP3 ARHGAP30 GPX3 IRF1 CREB1 FCGR3B ALOX15 CPA3 GABARAP L1CAM NPR1 IRF8 GNLY CENPE CD244 CCL18 CCL22 CD2 CSF2RA GIMAP1 BST1 RSAD2 ACTG1 IFNG TCEA2 CASP5 CCL17 CCL5 B3GALNT1 SPARC CD68 AQP9 JUNB GIMAP5 DYNLL1 CXCL9 IL3RA GZMA IFIT2 ARMCX3 KIR2DL3 STXBP2 DUSP6 BEND5 HLA-DMA GZMB CLC CD3G CCL4 AKR7A3 FN1 CD6 IL4R DRC2 C3AR1 CHI3L2 FLI1 XCL2 BMI1 AGER CCR7 CRISPLD2 IGLL1 CD300LB MPPED1 CD28 SIGLEC10 SF3A1 TMEM259 ITGAL HLA-DPA1 MYCT1 CCR9

Column: JGM-27-e70065-s002.xlsx-S2-Unnamed_7
Genes (110): CD247 ARRB1 CD7 HAPLN1 CNR1 GNAI1 KLRC4 FCN1 CCR5 POU2AF1 XRCC6 CENPF CTSG CD8A HLA-DOA NR4A3 OASL CD6 OSCAR CTSW CD209 C5AR1 CD24 RHOJ CTSZ OAS2 BLK QPCT GPR137B RNASE6 GNLY MMP25 HLA-F MX1 STAT5B PPFIBP2 HSBP1 MAGED1 IFI44L TNFAIP8 PSMB8 CXCR6 NUP85 IFI6 CXCL13 CD3E CXCL11 CD3D ANXA5 GPD1 KIR2DS1 AIF1 BZW2 BBS12 RAD51AP1 MUC3B LIPA CMA1 SLAMF8 CCL23 TAGLN KIT IRF9 CD28 SIGLEC14 ITGA4 APOD HLA-DRB3 GPRC5C CD84 CD19 CCL2 IFIT1 CCL19 PRKCA CDK4 JAK1 AKT1 SELL DDX50 GZMH GDPD5 FCRL4 CD33 JAK2 CCL7 B2M CCNB1 CD79A TNFSF10 CEACAM3 IFT38 CRTC2 HAUS3 HLA-DPB1 CD38 AMT CSF3R CCL18 FGF7 CDC5L CD1D HLA-A CYSLTR2 SH2D1A CD1E CCR6 TNFRSF17 CPSF2 ATP5F1B

Column: JGM-27-e70065-s002.xlsx-S2-Unnamed_8
Genes (106): CYP4F3 KLRB1 BST1 CD38 CD3D CH25H CEBPD CPA3 CD96 ISG15 ADGRE1 COX6C CD69 VWF HEY1 USP18 TGFB1 ZNF3 ALDH1A1 IRS1 CCL19 CTSC FPR1 HLA-DRA CD1E FGF18 CCL8 PSMB9 CD70 MYC CMPK2 FTL KIR2DS2 CCR7 IFI44 PLK4 PARPBP MX1 CCR2 BRAF CD3G IL12RB1 CLEC4E TRAPPC9 IFNG CD27 CXCL1 CD63 CDC25A UBR5 FGF2 CRTC3 CCL5 HLA-DMA ATP5MG CD68 LYN CD72 ST3GAL6 TLR2 FKBP4 CD4 ATP6V1B2 JCHAIN IL17C SLCO3A1 DENND5B CEACAM8 NCOR2 CD3E DOCK2 HRAS CD33 LRP1 HAL CD19 LTK FLNC IGL PRF1 APP ELANE CCL22 COL17A1 CCL21 GPNMB ARL1 CD36 NUCB2 CNR2 CAMLG CXCR6 GRIN1 LYVE1 MYCL CXCL10 CEP57 CD79A LAMP3 SMO FAM111A CREBZF CHI3L1 CD7 IFIT3 HLA-DQA1

Column: JGM-27-e70065-s002.xlsx-S2-Unnamed_9
Genes (108): RPL11 CD72 CD48 CXCL9 RBP4 OAS1 IDO1 CD1D CSF2 CD8A GPR18 MMP19 MX1 TGFB1I1 RIGI FUT5 ALDOB CD2 TIE1 DHFR CD7 CD4 GZMH ISG15 CYTH1 JCHAIN CLEC10A OFD1 HSPA6 RUNX2 PLA2G6 PTGDS EIF1 KLRD1 NRP2 CHI3L1 MYO1F COL4A1 USP51 CD3G INKA2 CD151 CCL5 CD96 CFL1 HLA-DQA2 ZAP70 ATIC XCR1 KIR2DS5 IFIT3 HDGFL2 DEPDC5 CHIT1 HLA-A CYLD CLC RHOC H4C12 CD36 CD1A COCH LCK EVI2B CXCL8 CD1C NIPAL4 EAF2 IL12RB2 GATA2 MEFV HLA-DRA CTSC TNF HMGN2 HLA-E GNG7 IFI6 ZC3HAV1 CD19 CD79B HLA-DQB1 HLA-DPA1 FRYL CD6 CD3E NMU CEP85L GLUD1 GIMAP5 EPN2 LRRC42 IL2RG CD69 IL2RB DYSF MERTK IL17F ATP6V1A AOX1 ANAPC15 ITK SSX3 DUSP2 TNFAIP3 COX7B CXCL10 CD3D

Column: JGM-27-e70065-s002.xlsx-S2-Unnamed_10
Genes (108): MX1 TGFB3 GNLY CDK5 WEE1 STAT1 OGT MRC1 CD4 ITGA9 KLRF1 HLA-DRB5 CEBPA MARCO CD2 IFI35 IL17RC FCAR CD74 GZMA CLEC5A GOLGA8A FFAR2 RRAD MICAL3 COL8A2 FZR1 NFATC4 CD1C FCRL2 CTSG LCP2 KLRC1 ATP5F1A CR2 CTLA4 WFDC10B ARHGAP30 HLA-DQB1 ICA1 KDR CDHR1 KRT86 GALC NMI NTN3 PLAC8 RTP4 KLRB1 CD68 ARHGAP12 CD69 CD8B CXCL10 TNFRSF17 CYLD KIR3DL1 MAPK14 DOCK9 EIF4A1 OSBPL1A ZBTB46 CCL8 CD163 GM2A LILRB4 CD7 MX2 PPM1A CD22 JUN CSF1R GABRQ CD96 CD1B AGFG2 HLA-DMA AKR1B1 AOC3 SORL1 CD3G FCN1 CSF2 CSF3 ITM2A IFI27 CD47 OAS2 DAXX HLA-DQA1 ITGB8 IFIT2 JAK1 PIM2 DAZAP2 RPP40 MECOM EVI5 ESCO2 CD33 PORCN BCL2L1 PDE6C CMA1 HDC KIF2C GZMB CD8A

Column: JGM-27-e70065-s002.xlsx-S2-Unnamed_11
Genes (101): CDKN2AIP ETS1 GATA3 HLA-DQB2 CD7 CXCL10 MAPK3 CD1C CTBS DTNB IL17RE CYTIP ALOX5AP RER1 FCGR3B GAGE2A CCN2 ARHGEF3 PSMC4 CD79A HPGD CFP RAC2 PDIA4 CAPZA1 FUT4 MMP12 CEACAM8 CDK6 HLA-DOA ADA2 ESAM KIR3DL2 CD22 OAS3 TMSB15A TRA TGFBI CTNS IL10RB IFI35 FPR1 IL7R UQCR10 OAS1 MAFB SPIB IFIT1 ELMO2 RFX7 PTGDR2 GUSB CHI3L2 KCNK5 CD4 HERC6 RPS6KB1 SP110 CD27 ITGA5 HLA-DQA2 RNASE3 PDE4B COL8A2 C1QB CXCL3 LCK SOX5 PMAIP1 LPL CXCL11 GZMH SP140 CD68 CCR7 ANKRD28 MS4A7 CETN3 CD8B ICOS XCL1 CD33 NTN3 CD5 IFI27 MAK CXCL13 CPA3 DGKH MLST8 CSF1 CD48 PKD2L2 CTLA4 SRGN PRRG3 GNG7 RIGI ABCC3 KLRC1 KLRK1

Column: JGM-27-e70065-s002.xlsx-S2-Unnamed_12
Genes (99): LILRA5 EXO1 KLRF1 GBP7 LAMP2 HERC6 ICAM2 IL12A FPR2 IL23A CD34 GSTA4 CXCL8 AMPD1 UPP1 IL1RN AIMP2 IGFBP5 IL2RG IFITM3 KIR3DL3 GPR25 PRF1 TGFBR1 APOE FLI1 HES1 STAT5A ITM2A SLC2A5 CD79B ELMOD3 CORO1A CTSS MNDA HLA-DOB HLA-DRA HIF3A ATP6V0A1 HLA-DRB1 RADX ELAPOR1 CXCL3 OAS2 NKG7 S100A4 GPR65 SIGLEC1 FCER1A CST7 NCALD DPP4 SNURF CXCL13 CD1B CSF2 FCRL2 FABP4 SLC4A3 CRISP3 TBC1D5 CD8A JUN OAS1 PTPRB CSF2RB CD52 CD38 CCR7 PHLDA1 BCL2L14 NID1 CTSK DNAJB1 SH2D1A SERTAD2 IFI44L DLL4 CD1E CD37 CTLA4 CDH12 UBE2C HPGDS CD3D COLEC12 FOXP1 ABO FYN CDA PTPRC CXCR1 F13A1 DGKI CHI3L1 CD6 CLEC10A CSE1L CXCL9

Column: JGM-27-e70065-s002.xlsx-S2-Unnamed_13
Genes (98): PLA2G4A GPR171 KANK2 PRTN3 NOL11 CD1E CD33 ENTPD5 TBCD MX2 ADGRF5 S100A10 IRF1 EXOC6 KIR3DS1 HLA-DMA C1QA KIT OAS3 IL21R JCHAIN CHI3L1 HLA-DPA1 CD8B PLCL2 OAS2 RASSF4 IGK PLTP GLIPR1 IFI6 CD53 SPCS3 CD69 AMPD3 OASL GLDC CXCL10 ADIPOQ CLEC4A ZAP70 CFP SGCE SIRPA FPR1 GZMB STAT5B TGIF1 CHEK1 ILDR1 H1-2 IL5RA DPP4 CTSW CTSS MAF CCL5 AXIN2 HELLS IL32 HIVEP2 RDX DOK5 TAS2R5 HLA-DRB1 DMBT1 SIGLEC8 JAK1 TIMP1 CD83 CST7 CXCL13 FYB1 ZC3H15 MRC1 RORA CTSG CD96 DPYD CD36 STEAP4 MAP2K6 COLQ IL23A GEMIN6 C1orf21 PIK3CD FABP4 FLT3LG STAB1 FRAT2 BEND4 LRBA PRKCQ LGALS1 HLA-C CXCL5 CTSK

Column: JGM-27-e70065-s002.xlsx-S2-Unnamed_14
Genes (97): TYK2 CHST15 OSBP2 IARS1 BIN1 FZD2 CD59 KIR2DS1 GNLY METTL21A CD72 ITK TLR9 RRAGD RUNX3 SPON2 ARID3A HRH4 IFIT3 CEMP1 GSS PLIN1 SEMA3F HNRNPH1 P2RY14 TLR7 APOE HLA-DMA ZNF362 THBS1 SPARCL1 IL6ST CLIC2 GADD45A ACTL6A TMED2 CD7 CTSW NAP1L4 VTA1 RPL23 IL26 HLA-DRB5 HLA-DPB1 FPR2 CYP27A1 MAPK7 CCNA1 FYB1 SP140 H2AC8 MATN1 TRA PNOC CCL4L1 LAMP2 MARCKSL1 MS4A6A DEFA4 CXCL5 LPXN FAM124B SLC6A4 C1S LONRF3 CD86 CD68 MSN MAGEH1 ZWINT RAB27B LAX1 HDC C1QB ERBB3 MGAM CXCR5 CSF1R CD37 CYBB DPP4 LDB3 IFNB1 CST7 CCL5 DSC1 GPR19 HLA-DQB1 TNFRSF1B NTRK1 HERC5 SH2D1A GNG7 GPR27 JAK3 CD96 CD8A

Column: JGM-27-e70065-s002.xlsx-S2-Unnamed_15
Genes (92): RARA HERC5 C5AR2 KLHL7 MAPRE3 C1QB KIR2DS2 BTNL8 RBMS3 PMEPA1 EXOSC8 CD79A SAMD9 TMEM119 NUP107 FAXDC2 ANG MBP RPS6KA2 CLEC4A DUSP5 TBX21 CRYBB1 RHOQ CRTAM CYBB ENG ADH1B IFITM2 JUN FAM174B GBP6 CTSS PTGS2 CD38 CD101 IPCEF1 GPT2 PELO GSTT1 GZMM HOXA1 EMCN LAIR2 MAOB CD96 IFI44L DGKA SH2D6 CD6 FCN1 BBC3 CD247 ITK ADAMDEC1 DCSTAMP GZMB TOGARAM2 CEACAM8 HLA-DOA CXCR6 LILRB5 INPP4B EPHA1 CLEC2D TGIF2 CD53 IRF9 DPP4 CSNK2A1 DSC3 HLA-DOB GLDC HLA-DQA1 SKAP1 CXCL11 FCGR2B DACH1 F11R CHST7 MRTFB CD14 TACSTD2 G0S2 FCRL2 C1QC ELANE SIGIRR OIP5 EZR CD8B PRKCB

Column: JGM-27-e70065-s002.xlsx-S2-Unnamed_16
Genes (84): CTNNB1 FASLG CST7 CENPO CLEC7A KLF12 ROBO4 IL5RA HPGDS BACH2 INPP5F MLPH ELANE KIF11 IL18 BCCIP DAPK2 GZMA EVI2B ITGB1 KLRG1 HLA-DQB1 CRABP1 FCAR C5AR1 CD3D MYO6 TGFA FHL1 EEF2 KLF9 SYNM MMP15 PPP1R16B CD6 CTLA4 DNASE2B FCMR NOS2 TNIP2 MED13L KIR2DS5 LCK CXCR2 IFI44 PLEK PHF10 CXCL9 RNF128 COL16A1 LIMA1 CLIC2 ANGPT2 TSPAN32 TFEC RSAD2 EGR3 DUSP2 ICOS FCER1A CD79B HLA-DQA1 EBI3 MAP2K1 SLAMF8 GSTZ1 GASK1B HLA-DOB CXCL13 RNF125 STAT4 MCM3AP CD68 PDCD1 HERC6 LAPTM5 TMEM37 GFI1 TRA RNASE2 GUCA1A KRT80 NTN3 EGFL6

Column: JGM-27-e70065-s002.xlsx-S2-Unnamed_17
Genes (83): IFIT1 CD3E FOSB MMP2 HSPA4 HPSE IFITM1 ABCA1 GNLY PNO1 EML6 RIGI TMPRSS3 CR2 GASK1B TMA7 CCDC69 LEP MRC2 MB SBK1 SRA1 PNPLA6 GFI1 DGKA SIRPG NCOR2 ANK1 ECT2 GGT1 SEL1L3 DDX60 PRSS23 CXCL9 GMFG KNTC1 ADGRE3 RAB38 CTSW PDCD1 CD7 IFNG ZBTB16 MS4A2 CLIC2 EMP1 PSME1 GZMH BCL6 HS3ST2 CREB5 LRRK2 CXCL11 EYA4 TREM2 TNFRSF10C PRDM13 COX7A2L KLRG1 LAMC1 CYRIA PECAM1 LTB SIGLEC1 HLA-DQB2 LEPROTL1 PILRA KBTBD11 FOS ENG MPO CD274 IL18R1 ITGB2 GPC4 MYO7A PTPRC DOCK2 CXCR3 IGF1 PPP2R5C HLA-DPA1 DPP4

Column: JGM-27-e70065-s002.xlsx-S2-Unnamed_18
Genes (82): HDC PLAU FDX1 LMAN2L GNLY CD3G TCL1A KCNH2 FCGR1A GPR171 KLF5 EIF4EBP1 MICAL2 TNFRSF6B LYVE1 SELPLG GZMA FLT3LG NCR1 SERPINE1 PTGIR YME1L1 TRAT1 IL1A SHC1 HBEGF FCRLA CYP27B1 HLA-DPB1 GBP2 TNFRSF11A CREB3L4 STAP1 TMBIM6 IFITM1 MS4A2 CSF3R IL12RB2 HK3 FES RTP4 HSPB6 ISG20 PRF1 LIME1 SLC16A1 ITGA2B CR2 CXCR5 MS4A1 LRRC32 F3 CD34 GZMK DPP4 FZD3 LCORL CD96 CCL5 FASLG RPS6 DHRS11 DGKA GATA3 CFB CYP27A1 PASK SPRTN BASP1 HLA-DRA RPA1 OBSL1 MAP3K1 NUF2 TEK AOAH HELZ2 ABCB1 ISG15 FOXP3 FYB1 LTB

Column: JGM-27-e70065-s002.xlsx-S2-Unnamed_19
Genes (78): IRAG2 PQBP1 FN1 ST8SIA4 ADAMTS12 PDCD1 GABARAP IL17A LMNB1 HLA-DRB1 MC5R GZMB BIRC5 HPGDS RPL27 TREM1 MX1 GAL3ST4 EVI2B LSP1 CXCR2 PRC1 PHF21A DHX58 MERTK HLA-DQA1 SYK EAF2 EFNA5 S1PR1 ISM2 IGSF6 NR0B1 ETV5 CSF1 GBP1 FABP4 DSC1 PDLIM4 UBA7 FRMD4A CD4 GASK1B CXCR5 PTPRCAP NEIL3 CSF3R EPHB2 KLRG1 CFHR3 ADAMDEC1 IL1B WDR77 IFI16 IFNG SEC24C EZH2 EGR2 FCGR1A IGL IFIH1 IL2RB GPR171 SPRY1 APBA2 IDO1 GZMH FGL2 MMP12 GPR19 KAT6A DPP4 TOX4 CYCS KMT2A GPR18 AKNA NFIA

Column: JGM-27-e70065-s002.xlsx-S2-Unnamed_20
Genes (78): IGH MS4A6A A2M PPM1H MICA TEX264 FZD2 ELK1 UBA52 GPR18 ARHGAP25 EBI3 ICOS CDC25C EPB41 HK3 CD274 CCR7 MRC1 POMT1 BIRC3 IL26 LGALS3BP OAS3 FCMR STAT1 PHEX GZMH FOXP3 HLA-DQB1 MYO15B KCNJ15 CHRM3 BAK1 DUSP2 FEN1 EVI2B BTK GM2A STAB1 PF4 COL16A1 LCK DENND5B ADCY7 GZMM TAGAP CCR5 GASK1B CD44 ITIH2 PRX FN1 CSNK2A2 IL18R1 GALR1 TREML1 BHLHE40 NDUFB9 PSAT1 FAP GRAP2 PROS1 MOG GPX1 TIAM1 SLC25A12 FCN1 IL12RB2 LAMP3 RPS21 CD2 IL33R SLC18A2 RSAD2 ANK1 UBE2J1 MARCO

Column: JGM-27-e70065-s002.xlsx-S2-Unnamed_21
Genes (76): TAP1 ICA1 EPS15 MMP9 CSF2RB FCMR FCER1A PLPP1 NEFL PRG2 CMKLR2 CCL21 CENPN ANKRD22 RGS1 SRSF10 LTC4S COX7B GGT5 IKZF1 PSMD4 SAMSN1 CSTA NOP16 MYBL1 APOC4 FSTL1 CDC7 MPZL1 CD5 IL22 FES GZMA CD48 BNIP3L FBLN1 HSPA4L PTPN13 HLA-DQB2 EPHA2 CLEC7A MPL PKM ADAMDEC1 GPR171 SPOCK2 KDM4C AMPD2 VNN1 IL3 KRT23 HLA-DRB3 GZMK ETV3 NCAM1 RHOA IFI30 ULBP1 PMCH IGL NUDT9 GPC4 PPP1R2 GYPE MS4A7 RCOR3 FCER2 FRMD8 LILRB2 JAM2 PARP9 HLA-DMB OAS3 CD3D ETS1 IL2RA

Column: JGM-27-e70065-s002.xlsx-S2-Unnamed_22
Genes (76): COL23A1 FCMR ARHGAP15 TPX2 FOSB COL15A1 GZMM RNASE2 PDXK FES KIR2DS4 RIPOR2 CMKLR2 CLTB NKG7 B3GALT2 RTKN2 SIGLEC1 PROK2 PRRC2B HERC6 IL3 GBP1 PTGS1 FLT3LG KCNA3 NFATC3 AKAP12 GPR18 GRAP2 SLC22A17 CENPF PRF1 PTGIS ARHGAP25 LRP8 ICOS SAV1 FUCA1 PVALB SFXN3 TACC3 FABP1 PLEK NMI TRA OASL NUDT1 ANOS1 GZMB GZMA HESX1 CD27 FCER2 GZMK HLA-DRB4 MGAM SLC25A37 IL5 IRF3 APOE MS4A2 HLA-DRA CD55 MAPK8 NCF2 IGL FCGR2B TNC GSTT1 EFEMP1 CSTB IRF9 CDA FPR3 NCR2

Column: JGM-27-e70065-s002.xlsx-S2-Unnamed_23
Genes (75): SGMS1 PLEKHF2 PRR5 C1orf162 NPL SH3TC1 HLA-DRB5 FBXL8 PPARG SCG2 FPR1 HERC5 IL4 LRRN3 HRH1 CTPS1 ARRB2 PCM1 FAS RRP12 NRP1 HLA-DRB1 TNFSF14 FABP5 PIK3IP1 PLAC8 RSAD2 MEF2C MARCO GZMB SMC2 IDO1 RALB CD74 IL21 RASGRP1 JAM3 FLVCR2 CD38 STAB1 MRNIP JUP HESX1 GBP3 IL12RB2 SPOCK2 GZMM ICOS IL18R1 GNLY GZMH SLC39A14 PECAM1 CAMTA1 SAMSN1 FASLG SIRPG MME KIRREL3 MARCHF3 CYP17A1 COL4A4 BRCA2 CXCR6 PLA2G7 KCNG2 RTP4 FCGR2B CD59 FOXM1 MS4A3 GPR171 UBE2L3 ADAR FCRL2

Column: JGM-27-e70065-s002.xlsx-S2-Unnamed_24
Genes (72): SMAD4 CTSD IL9 HLA-DMA DHFR CCR9 FLT3LG IL18R1 ME1 GLS2 PML GZMK ICOS NDN CLEC17A LIME1 MICAL3 GIMAP4 HTR2B LTA ISG15 FCRL2 IFIT2 CCL8 CD7 FRZB GZMH FRK SMAD2 IGLL5 BRIP1 SLC25A5 PDE4B COL5A3 SIRPG SIAH1 FADD SELL MYB CD52 TLR7 PREP FPR3 RBM3 NCAPH RETNLB DDX60 STAG3 SYK ITGA3 GZMM PDCD1LG2 PPBP IFI44L FKBP9 PCNX1 LAT GPR19 SDCBP ITK RHOG CALCRL MS4A2 FZD2 NSUN4 TREML4 SIGLEC6 AGO4 GPR171 YME1L1 SLC30A5 PTRH2

Column: JGM-27-e70065-s002.xlsx-S2-Unnamed_25
Genes (72): JCHAIN NOX3 STX4 MS4A3 FZD2 IDO1 NFATC2IP CAMSAP2 RNF141 GJB5 HHEX EVI5 PPP4R3A MS4A4A SNRPD1 QPCT HADH HLA-DRA IFNG NUP58 MS4A6A TMEM119 CLEC9A SMPD3 CLEC3B SLC18A2 SLC7A10 LAG3 GRB2 GPR171 RAP1GAP TRIM22 IRF8 GPR18 FST DAB1 CD8A HCK HLA-DRB3 HLA-DPA1 SPARCL1 CIITA ADAMTSL2 IL2RA OSBP2 PDCD6 TOMM34 PLSCR1 ARHGAP1 S100A12 BTK GZMM FRK KLRB1 SF1 GZMH TIMM13 GZMK OASL TCF7L2 VNN2 PRAME MFAP3L IL7R SGCB IL18RAP GASK1B MAN1A1 TRAT1 GRAP2 CD40 MS4A1

Column: JGM-27-e70065-s002.xlsx-S2-Unnamed_26
Genes (68): TMEM37 ZAP70 HK3 GATA2 SEC14L1 OSBPL10 SYNGR3 HIC1 PRDX1 SIGLEC5 NCKAP1L IL2RB SMAD1 CD48 TNFAIP3 UBE2L6 SLC24A3 GZMM DDX60 KYNU PLVAP SLC26A6 WDHD1 MINPP1 MSR1 MYB GZMA MICB LCK LAG3 CD8B LIMA1 ITM2A GNG7 HLA-DMB NTRK1 GZMB EIF2B1 NME8 COL3A1 GSTA4 IFI44L CD74 IL12RB2 SPN PHC3 PTGDR2 HLA-DRB4 HLA-DQA1 XPO6 TRADD SRSF7 GPR25 MANEA LYZ SLAMF8 ITK LST1 HNMT CLECL1 PDSS1 DLEU7 TNFRSF10A HLA-DQB1 HBB ARRB2 SYNJ1 MICOS10

Column: JGM-27-e70065-s002.xlsx-S2-Unnamed_27
Genes (66): CD9 NOX3 FCGR2A AQP1 PNOC SLC16A7 SLC12A8 TBXA2R IFT80 LTA HHEX IGSF6 BCL2 DOC2B HELLS NPL MSRB1 GRAP2 UPP1 KIR2DL1 IL18RAP FCER1G IL18R1 POLR2J2 VIM GZMB RGS5 SLC15A3 LAG3 SLC22A4 HLA-DQA1 MAST1 TAL1 IL10RA IFIH1 RAE1 TREM2 PCOLCE2 ICOS IL12B CDH6 LAT ST8SIA1 SAMD9 SLC7A8 WDR11 ZBTB32 PDAP1 GNPTAB TGIF1 HNMT STAMBPL1 CYP4F3 GZMK ATP2A1 GPR18 HDC HLA-E IL2RG P2RX1 KIF4A GMPR IRF1 RPS24 HLA-DRB5 CLEC4C

Column: JGM-27-e70065-s002.xlsx-S2-Unnamed_28
Genes (59): IL2RA LRRC32 HPSE SLC25A37 C7 HLA-DOB GZMA KIR3DL2 IL2RB P2RY14 IL18RAP CR1 TBCC NCOR2 VSIG4 WNT2B NKG7 RTP4 HADHB LAG3 RAET1E SLC15A3 NTRK1 FGF9 CD4 XRCC6 HMGA1 QRSL1 KYAT3 IL7R LAMP3 LCK P2RY13 TPSAB1 RNF213 THBS1 B2M RAD54B GZMH MROH7 EMP1 ELF4 MMP12 KIR2DL3 IL26 CDC5L BIRC3 TCTN2 TYROBP EMP3 PTGDS HSD17B11 TNFAIP2 HDC SYT17 RPS7 SSU72 PSPC1 STK39

Column: JGM-27-e70065-s002.xlsx-S2-Unnamed_29
Genes (59): ITGA4 EBF1 KYNU GZMK FPR3 COX17 IGSF6 KIR3DL1 ADAM9 UBD TECPR2 CIITA MZB1 RPS9 C1S THBS4 P2RX1 INPP5D JCHAIN KLRB1 XAF1 CR2 THUMPD1 IL2RB NME8 SCN3A LEF1 TSPAN7 TNFSF14 ASPM LAIR2 CD19 RAB2B GBP4 TPSB2 IFNG TINAGL1 IRF1 PDCD1LG2 PAQR5 HHEX THADA RAI14 TACSTD2 SIGLEC7 CYTIP REPS1 CD300LF ATF4 MAPKAPK5 NCF2 HEY1 ORC1 HPCAL1 LAPTM5 BCL2A1 F12 FGF18 LILRA3

Column: JGM-27-e70065-s002.xlsx-S2-Unnamed_30
Genes (58): PLAC8 TFEC RPP38 TST ABTB1 JAM2 ITK ACTR3 SCARB2 ITGB2 CD74 C1QA LILRA2 SIGLEC9 TRPV6 P2RX5 NMI CSF1 SYNGR2 FRMD4A BCCIP VWA5A KIR2DL1 PMCH DSP HLA-DOB IL10RA KLRD1 CNIH3 TNFRSF17 PRG2 IL2RG DCSTAMP FURIN RENBP FUT5 KIR3DL2 TOX FBXO5 LILRB2 ADAR PLA2G7 HOXA1 TIPARP CCN1 TNFRSF10C TREM2 TMC6 LTA LIME1 IFI44 ADCY4 RPL35 LAMP3 KLRC3 SLC15A2 ACVR2B GZMM

Column: JGM-27-e70065-s002.xlsx-S2-Unnamed_31
Genes (56): KIRREL1 TSHR C1QA RPL31 MAP4K1 FZR1 CAV1 UBD SPIB KLRC4 RAB27B PSMA6 TKTL1 ACVRL1 IFIT3 PLG TYRO3 TSC22D3 CSF1R LILRA3 PAX7 ZNF532 IFITM1 ATAD2 IL15 RAB1A KLRB1 LTB NCR1 NOD2 IL1B GAB3 ICOS SLC7A6 KLRG1 SIGLEC1 HSPG2 IFI16 XCL1 MX1 CCL5 HS2ST1 KIR2DL4 HLA-DRA CCL13 TBC1D10C VNN1 BDH1 KLHL21 SCG5 FYB1 VASH1 RRP9 CRYBB1 PPFIBP1 MAP3K13

Column: JGM-27-e70065-s002.xlsx-S2-Unnamed_32
Genes (50): KLRD1 SNRPN MAP9 RACGAP1 XCL2 RGS13 ADGRA2 CDK20 MMP12 KLRK1 IDO1 PLA1A SGMS1 ZNF764 GATM STAT1 FOSL1 CXCR5 RGS8 HSPA1L CD247 GNG11 ITGB2 SLC15A3 IL18RAP LCK IFITM3 CSF2 SLA LILRB2 IL13RA2 VAMP2 IL7R LY9 TRIM56 KIR2DS4 RPS24 CHST12 ISG15 SDCBP SH2D1A HRH1 TCL1A LAIR2 HS3ST1 SP140 RNASE6 PHRF1 ARHGAP1 PDK1

Column: JGM-27-e70065-s002.xlsx-S2-Unnamed_33
Genes (50): LCK GPSM2 MAP4K1 DCLRE1C KIR3DL2 ST3GAL1 SULT1C2 BCL11B LST1 WNT5B SHROOM1 IL4R MEF2C ITK PNOC ZEB1 CXCL10 LTB BST2 SLC12A8 PTGIR APLNR LDB2 PASK ITGB5 LGALS2 TSLP SNRPC TNFRSF17 CSF2RA LEF1 LAG3 CLIC3 ZNF205 CXCL11 IDO1 ISG20 KLRF1 ATP6V0B BNIP3 CTSC SKA1 GFPT2 SCN9A HLA-DQA2 IL7R MSC TLR8 SEPTIN8 IGFBP5

Column: JGM-27-e70065-s002.xlsx-S2-Unnamed_34
Genes (48): GPR25 CFAP90 STX16 LAT SLAMF8 IRAG2 IRF8 IGFBP5 RASSF4 TREM2 USP18 SIGLEC5 IRF1 CSF3 MEFV PLK4 DST IL2RG TM4SF18 ITK ZFP36L2 SLC12A8 KLRK1 KLRB1 LHFPL6 IVNS1ABP NR4A3 KANK2 ZNF528 INHBA DONSON STXBP6 GPSM1 PSME2 CAMLG TBXAS1 INPPL1 RASGRP3 PDCD1 CXCL10 CDH3 LILRA4 SLC7A7 MAP4K2 IFI6 TNFRSF4 MRPL27 FIS1

Column: JGM-27-e70065-s002.xlsx-S2-Unnamed_35
Genes (47): LTB IFIT1 GNG11 LRIG1 IL7 SERPINE1 LDB3 HMMR TNIP3 RSAD2 FAM162A KIR2DL2 TIMM8A CSF3R NFKBIE KLRC3 GREM2 PSME1 TRIM21 ZNF747 NUTF2 ST8SIA1 ZNF22 LCK TRO REN MNDA PDCD1LG2 CDH5 CBX1 MAP9 HCLS1 ARHGDIA PTPRCAP MYL6B GBP1 KRT6A WNT5B TEC ISG20 BTK FMNL1 SLC15A3 KLRB1 PLA2G7 SLAMF9 SPP1
